Source: Rummagene, which extracts columns of genes from supplementary tables. Genes are given as human symbols even where the study used another organism, and not in the table's order.

Genes (14): ARID1A, ASH2L, BABAM1, BAZ1A, EZH2, H2AX, KDM5C, KDM5D, MBD6, MEAF6, PHC2, PHF20L1, RUVBL1, SMC1A
Column: oncotarget-07-11127.nxml--GENE
Caption: signature of DNA hypermethylation in CCSK, we used our previously published RNA-sequencing data from **2**  Mutations in epigenetic regulators in CCSK identified by deep targeted sequencing of tumor genomic DNARUVBL1MEAF6H2AFXMBD6ASH2LBAZ1AEZH2PHF20L1PHC2KDM5DKDM5CBABAM1ARID1ASMC1A

Paper: PMC4905462
